Gene lists read by software from the paper's tables and supplementary files (Rummagene). Names were converted to human gene symbols, whatever the organism studied; row order is not kept.

Genes (5): NT5E, PTPRC, ITGB1, PECAM1, THY1
Column: fcell-04-00078.nxml--Marker
Caption: system. The following mAb were used for characterization of cell phenotype were used (Table **1**)  Monoclonal antibody listCD90CD29CD105CD73CD31c-kitSca1CD45

Paper: PMC4971111
